Paper: PMC8243909
Source: Rummagene, which extracts columns of genes from supplementary tables. Genes are given as human symbols even where the study used another organism, and not in the table's order.

Column: 12864_2021_7814_MOESM1_ESM.xlsx-DEG_strains-Unnamed_10
Caption: the base model showed considerable differences between laying hen strains (Fig. 2, Additional file **1**)  Differentially expressed genes in the jejunum mucosa in LSL and LB laying hens following the variations of dietary calcium and phosphorus levels. Associated statistics refer to strain or dietary effects (base mean – average of the normalized counts over all samples included in the respective analysis, p-value, Benjamini-Hochberg adjusted p-value, fold change)
Genes (787): A4GALT, AADAC, ABCB4, ABCC5, ABCC8, ABCC9, ABCF3, ACAA2, ACACB, ACAD11, ACAP2, ACAP3, ACBD5, ACKR3, ACOX2, ACP1, ACTA1, ACTR3C, ACVR2A, ADA2, ADAM33, ADAMTS10, ADAP1, ADGRA2, ADGRL2, ADH6, ADORA3, ADPGK, AFG2B, AFMID, AGMAT, AGMO, AHDC1, AIDA, AIFM2, AIG1, AKAP19, AKAP7, AKR1E2, ALDH9A1, ALG2, ALKBH8, ALPK3, ALS2CL, ANGPT4, ANKRA2, ANKRD54, ANXA4, ANXA6, AOPEP, APRT, AQP7, ARB2A, AREG, ARHGAP25, ARHGEF10L, ARL4C, ARMH4, ARSD, ART1, ASIC1, ASS1, ATG10, ATG13, ATIC, ATN1, ATP10A, ATP13A4, ATP8B2, AUH, AURKAIP1, AXIN2, AZI2, AZIN2, B3GAT1, BAG3, BAK1, BBS10, BBS4, BCAP29, BCAS1, BCAT1, BGLAP, BHLHA15, BLMH, BLTP3A, BOC, BPI, BPNT2, BRICD5, BTK, BTN2A1, BZW2, C1QA, C1QB, C1QC, C1orf159, C1orf174, C22orf23, C3orf70, C4orf33, CAAP1, CABLES2, CABP1, CALHM6, CAMKK1, CAPG, CBR3, CBY2, CCDC102A, CCDC27, CCDC51, CCDC85C, CCK, CCL1, CCL16, CCND2, CCNI, CCNY, CCR4, CCS, CCT3, CD1D, CD247, CD300C, CD320, CD79B, CD8A, CD8B, CD99L2, CDH4, CDKL1, CDKN1A, CDO1, CDV3, CELF5, CENPV, CERCAM, CES3, CETN3, CFAP97D1, CFHR4, CHADL, CHAMP1, CHCHD3, CHCHD7, CHMP3, CHP1, CHST12, CHST14, CIAO2A, CIAO2B, CIBAR1, CIRBP, CKAP2L, CLASP1, CLEC2B, CLIC2, CMAS, CMTM3, CMTM7, CNDP1, CNP, COA8, COIL, COL9A1, COL9A3, COMMD9, COMTD1, COPS4, COTL1, COX11, CP, CPE, CPNE2, CPNE7, CR2, CREB3L2, CREG1, CRHR2, CRIPT, CRTAC1, CRYZL1, CSF2RB, CSF3R, CSMD1, CST7, CTBS, CTSK, CWH43, CYB5A, CYBC1, CYP24A1, CYP39A1, CYYR1, DAGLA, DARS2, DCBLD2, DCTN6, DDTL, DDX25, DDX52, DECR1, DEPTOR, DERL1, DERL3, DESI1, DFFA, DHDH, DHRS13, DHX40, DIPK1B, DIPK2A, DKK3, DLEC1, DLST, DLX3, DNAJC1, DNAJC28, DNAJC5G, DNLZ, DPYSL3, DRAXIN, DRD4, DRD5, DRP2, DYNLL2, DYNLRB2, EBF4, EEF2KMT, EEPD1, EFCC1, ELP6, ENHO, EPHB1, EPHX1, EPHX4, ERGIC2, ERP29, ESRP1, ETNPPL, EXD2, EXOC3, EXOC3L4, F10, FABP5, FABP7, FAIM, FAM20A, FBP1, FBXO15, FBXO34, FCGBP, FEZ2, FIRRM, FKBP5, FKBP6, FKBP9, FKTN, FMNL3, FMO5, FOXRED2, FREM1, FRMD5, FRMD7, FTH1, FTL, FXYD2, GALNT13, GAPDH, GBGT1, GBP6, GC, GCFC2, GCNT3, GCSH, GDF11, GEMIN6, GHRH, GIMAP7, GJA5, GJC3, GLDC, GLIS2, GLO1, GLRX, GLYATL3, GMDS, GMIP, GMPPB, GMPR, GNA12, GOLM2, GPAM, GPD2, GPR160, GPR162, GPR176, GPR37L1, GPR65, GPT2, GPX3, GRAP2, GRIN3B, GRK3, GSDME, GSTA3, GTF2A2, GTF2H3, GTF3C6, GTPBP1, GUCA1A, GUCD1, GYG2, HACD3, HAL, HAVCR1, HBEGF, HCK, HDGFL3, HEBP1, HERPUD2, HFE, HMCES, HNMT, HOMER3, HORMAD2, HPSE2, HRH4, HS1BP3, HSD17B11, HSD3B7, HSFY2, HTR4, HTR7, HUS1, HYDIN, IAPP, IARS2, IFITM1, IFITM3, IFNLR1, IFT20, IGFBP2, IGSF5, IL13RA2, IL1R2, IL22RA2, IL27RA, INSRR, INTS9, IRAK1BP1, IRX6, ITGB8, IVD, JAM2, KAZALD1, KCNAB1, KCNJ15, KCNJ16, KCNMB4, KCTD14, KCTD7, KIAA2013, KIF12, KIF3C, KIFAP3, KIFC1, KIRREL1, KLF12, KLHDC1, KLHL36, KREMEN1, KXD1, LAPTM4B, LARGE1, LCMT1, LCMT2, LDHB, LEF1, LGALS8, LHFPL2, LHFPL5, LMBRD1, LMCD1, LOXL1, LRIG1, LRMDA, LRRC43, LSP1, LTF, LXN, LYZ, M1AP, MACROH2A2, MAL2, MAN2C1, MANBA, MANBAL, MAOA, MAP10, MAP7D1, MAPDA, MARCHF3, MARCO, MARVELD1, MAZ, MCAM, MCF2, MCRIP2, ME1, ME3, MED20, MEF2D, MEI1, MERTK, METTL24, METTL25, MFF, MFGE8, MGLL, MGMT, MGP, MGST1, MGST3, MIEF1, MIPEP, MKNK1, MMAA, MMADHC, MMP10, MMP13, MMP28, MMRN2, MOCS2, MOG, MPZL1, MR1, MRPL13, MRPL19, MRPL3, MRPS28, MRRF, MT-ND6, MTHFD1L, MTHFS, MTHFSD, MTIF3, MTRFR, MTURN, MXRA7, MYH7, MYL4, MYL9, MYO19, N4BP2L1, NANS, NARS2, NAV1, NCF2, NDST1, NDST4, NDUFA5, NDUFA6, NDUFS6, NECAB2, NECAB3, NEK3, NEMP2, NFKBIE, NHLRC3, NKX2-5, NME7, NMRAL1, NOL7, NOP53, NPL, NPR2, NPY, NR2C1, NREP, NRG4, NRIP3, NRP1, NT5DC2, NTMT2, NTN3, NTS, NUDT1, NUDT13, NUDT5, OCIAD1, ODC1, ODF2L, OIT3, OLFML2B, OPTN, ORAI2, ORC4, OSBPL10, OSBPL6, OSTF1, OTUD3, OTUD7A, OXSM, P2RY13, P2RY6, PACC1, PALM, PAPSS1, PAQR3, PARK7, PBLD, PCBP4, PCCA, PCDHGB4, PCMTD2, PCP4L1, PCSK4, PCYOX1, PDCD1LG2, PDE6D, PDLIM4, PEA15, PEX10, PGD, PHLDB1, PHYH, PHYKPL, PIGC, PIGM, PIK3IP1, PIP5K1C, PLA2G10, PLCB4, PLCD3, PLCXD2, PLXDC1, PM20D2, PMM1, POLE2, POLR2M, PPA2, PPIF, PPM1J, PPP1R1B, PPP1R3D, PPP2R2C, PRAM1, PRCP, PRDM4, PRELP, PRICKLE2, PRKAR1B, PROCR, PRR5L, PRRG3, PSMA1, PSMD9, PSTK, PTER, PTGR2, PTGS1, PTMA, PTPRN2, PYCR3, PYGB, PYROXD1, QTMAN, RAB29, RAB30, RAB31, RAB34, RAB36, RAB3IL1, RANBP2, RANGAP1, RAP1GAP, RAP1GDS1, RASD2, RB1, RBBP7, RBM34, RBP5, RCBTB2, RCOR3, RDH14, RDH16, RETREG1, RFX4, RGS19, RHOC, RHOD, RIOX2, RMP64, RNASEK, RNF122, RNF128, RNF130, RNF34, ROMO1, RPA1, RPA2, RPA3, RPS6KL1, RWDD2A, S100A4, SAXO2, SCARF2, SCD, SCGN, SCO1, SCT, SDHAF3, SEC14L3, SEC31A, SEMA6A, SEPTIN11, SERGEF, SERPINB5, SETD4, SFXN4, SH2D4A, SH3BGRL3, SH3GLB1, SHPK, SIAH3, SIGMAR1, SIN3B, SKOR1, SLAMF7, SLC10A2, SLC12A3, SLC16A1, SLC17A9, SLC19A2, SLC22A13, SLC23A1, SLC23A2, SLC25A15, SLC25A26, SLC25A43, SLC27A5, SLC29A3, SLC2A6, SLC35B2, SLC35E3, SLC37A2, SLC38A6, SLC4A5, SLC75A1, SLC7A10, SLC9B1, SLCO2A1, SLCO4A1, SLITRK3, SMPDL3A, SMPDL3B, SMS, SMTN, SNTA1, SNX19, SNX8, SOCS2, SOD2, SORL1, SPDL1, SPTLC2, SPTSSA, SQSTM1, SRL, SRP14, SRP9, SRSF4, SST, SSTR3, ST13, ST6GALNAC6, ST7L, STARD8, STEAP4, STMN3, STX17, SUCNR1, SUN5, SYBU, SYNC, SYNGR3, SYTL2, TAX1BP3, TBC1D30, TBCEL, TBX21, TBXAS1, TCTN2, TCTN3, TDP1, TERT, TES, TESK1, TFF2, TGFB3, TGM4, TIMM8A, TINAGL1, TIPE1, TM2D1, TM2D3, TM4SF19, TMED8, TMEM123, TMEM126A, TMEM132A, TMEM171, TMEM18, TMEM186, TMEM209, TMEM245, TMEM248, TMEM268, TMEM278, TMEM50A, TMEM64, TMEM9B, TMIGD1, TMPRSS2, TMPRSS7, TMTC1, TMTC4, TOGARAM2, TOP1MT, TPST1, TRAM2, TRH, TRIM14, TRIM54, TRIM9, TRMT61B, TRPV2, TSPAN14, TSPAN8, TST, TTC28, TTC7A, TTC7B, TTC9, TTYH3, TUBA1A, TUBA1C, TUBA4A, TUBB2A, TVP23A, TWSG1, TXNDC5, UBASH3A, UCK1, UNC13B, UPK1B, UQCC6, UROD, USH1G, UTP11, VAMP1, VASH2, VEGFA, VEGFC, VRK3, WDCP, WDFY1, WDR31, WDR43, WDR91, WLS, WNT9A, WRAP53, WRAP73, WSCD1, WWOX, XRCC6, ZAP70, ZAR1, ZBTB46, ZC3HAV1, ZFYVE1, ZNF511, ZNF512B, ZP1

Column: 12864_2021_7814_MOESM1_ESM.xlsx-LSL-Unnamed_6
Genes (470): A1CF, ABHD18, ABI3, ABTB2, ACAD9, ACSM3, ADA2, ADAM10, ADCY7, ADGRA3, ADGRG7, ADNP2, AFG1L, AGPS, AHR, AIFM2, AIFM3, AIP, AKT1, ALPL, ANKIB1, ANKRD17, APOOL, ARFGEF1, ARID1B, ATF2, ATF3, ATG2B, ATP11A, ATP2C1, ATP5ME, ATP5MK, ATP6AP1, ATP9B, BAG1, BATF, BLTP3B, BOK, BOLA3, BRWD3, BTBD9, BTN2A1, C17orf75, C1orf232, CA3, CAB39L, CACNG3, CAMSAP1, CARHSP1, CARS1, CASK, CAST, CCDC86, CCR8, CCZ1, CD40LG, CD6, CDC26, CDK13, CDR2, CEP70, CFLAR, CHFR, CHMP4C, CHURC1, CIAO1, CLOCK, CMAS, CMTM4, CNN2, CNPY3, COBL, COG2, COG3, COMMD3, CRACD, CTDSPL2, CTSC, CUL4A, CUL4B, CXCR5, DAP, DCUN1D3, DEAF1, DESI2, DFFB, DIAPH2, DIP2A, DMBT1, DOCK5, DOP1B, DRD5, DYNC1LI2, ECI2, ECPAS, EEF1D, EEF2K, EFCAB12, EFL1, EGLN1, EGR2, EIF3K, EIF4EBP2, ELF1, ELOF1, ENAH, ENPP1, EPS15L1, ERBIN, EXOC5, FAM193A, FAM43A, FAU, FBXL4, FCHO2, FEZ1, FGF12, FHOD1, FNBP1L, FOXK2, FRYL, FTCD, FUT9, FYCO1, GALNT12, GARRE1, GLI1, GLYATL3, GNE, GOLT1B, GPAM, GPATCH2, GPN2, GPNMB, GPR34, GPR82, GPX1, GRAP, GTF2A1, GTF2H1, GTF3C4, GYG1, HEATR5A, HEATR5B, HECTD1, HELB, HEPACAM2, HHEX, HIPK1, HIPK3, HIRA, HIVEP2, HMGCR, HNF4G, HSD11B1L, HTT, IFI30, IGF2R, IL15, IL6R, INTS6L, INTS8, IREB2, ITPRID2, JAK2, JPH1, KAT2B, KAT6A, KATNBL1, KBTBD8, KDM4C, KDM6A, KIAA0232, KIAA0753, KIF1B, KIF5B, KLB, KLHL15, KMT2C, KMT5B, KPNA4, KPNA5, KRAS, LARP4, LATS1, LGI1, LHFPL5, LIMD2, LIN54, LIN7C, LMLN, LRP12, LRTM2, LTC4S, LY75, LYN, LYPLA1, MAGI3, MAN2A1, MAP2, MAP3K13, MAP3K2, MAPK6, MAPK9, MARCKSL1, MARVELD2, MAST4, MATR3, MBTPS1, MED13, MED14, MICAL2, MICAL3, MINDY2, MLLT10, MOG, MOSPD2, MRPL23, MRPL34, MRPL41, MRPL51, MRPL9, MSL3, MSLN, MTCL1, MTF1, MTIF2, MTOR, MYDGF, MYOC, MYOF, NAA16, NADK, NCOA2, NCOA6, NF1, NFAT5, NFATC3, NFX1, NFXL1, NHLRC2, NHP2, NIF3L1, NKTR, NPHP4, NR3C2, NR5A2, NRG4, NUP50, OGFR, OSGEP, OTULIN, P3H1, PAIP1, PALS1, PAPOLA, PARP14, PARP9, PBDC1, PCCB, PCF11, PCSK1, PDE1B, PDLIM5, PEX1, PIK3C2A, PIK3CG, PIKFYVE, POLR1D, POLR2E, POLR2L, PPIL1, PPP1R9B, PPP3CA, PPP4R3A, PPP6R3, PRDM10, PRR5L, PRRC2C, PRUNE2, PSMA7, PTDSS1, PTK2, QSER1, R3HCC1, R3HDM1, RAB11FIP2, RAB3IP, RAD23A, RAE1, RALGPS1, RAPH1, RASIP1, RB1, RBIS, RBM12, RBM33, RBSN, RCC1, RECQL, RFNG, RLN3, RMI2, RNF111, RNF168, RPL10A, RPL11, RPL12, RPL13, RPL21, RPL22, RPL23, RPL27A, RPL3, RPL30, RPL31, RPL32, RPL34, RPL35, RPL36, RPLP0, RPLP1, RPS10, RPS11, RPS15, RPS16, RPS17, RPS19, RPS20, RPS23, RPS3, RPS4X, RPS6, RPS6KB1, RREB1, RTN2, RUFY2, RUFY3, S100A16, SACM1L, SAFB, SAMD9L, SCG2, SCLT1, SCOC, SEC24A, SEC24B, SECISBP2L, SEL1L3, SEPTIN12, SFSWAP, SGMS2, SGSM2, SHROOM4, SIGMAR1, SIRPB2, SKIC3, SKIL, SLC35A3, SLC35B3, SLC35G1, SLC4A4, SLC4A8, SLC9A2, SLIRP, SLK, SMARCA5, SMG1, SMIM19, SNRPF, SOCS1, SP3, SPTLC1, SRD5A2, STARD4, STRN3, SULT1B1, SUMO3, SVIL, SWAP70, SYNRG, TAF4, TAMALIN, TAPT1, TBC1D14, TBC1D22A, TBC1D8, TBC1D9, TDG, TDRD7, TEX2, TFAP4, TFF2, TGFB1, THOC2, TIAL1, TJP1, TLK1, TMC5, TMCC3, TMED5, TMEM106B, TMEM135, TMOD3, TMSB15A, TMTC3, TMX3, TNFRSF13C, TNRC6A, TOMM7, TPP2, TRAPPC8, TRIM2, TRIP12, TRPC1, TRPM5, TUT4, UBA52, UBB, UBE3A, UBE3C, UBR3, UBR5, UGGT1, UGT8, UNKL, UQCRQ, UROS, USB1, USF3, USP3, USP33, USP54, UTRN, VANGL2, VCL, VEZF1, VPS13D, VPS50, WAC, WAS, WASHC4, WASHC5, WDFY3, WDSUB1, WHAMM, WTAP, WWP1, XIAP, XPO1, YES1, YTHDC1, YTHDC2, YTHDF3, YWHAH, ZBTB26, ZDBF2, ZDHHC14, ZFAND4, ZFAND6, ZFYVE9, ZMYND8, ZNF148, ZNF318, ZNF326, ZNF451, ZNF532, ZNF593, ZNF598, ZNF644

Column: 12864_2021_7814_MOESM1_ESM.xlsx-LB-Unnamed_6
Genes (479): AASS, ABCA10, ABCD4, ABHD6, ACCSL, ACKR3, ACOT13, ACTA2, ACVRL1, ADAM19, ADAMTS1, ADAMTS13, ADAMTS9, ADH6, ADIPOQ, ADRA1B, AEBP1, AFAP1L1, AGTR2, AKR1C2, AKR1D1, ALDH1A3, ALDH6A1, ALKBH3, ALPL, ANGPT2, ANGPT4, ANTXR1, ANXA6, APOLD1, AQP3, ARAP3, ARHGAP31, ARHGAP44, ARHGEF17, ARID5A, ARSH, ARSI, ASL, ASNS, ATP8A2, B3GNT7, BATF3, BCOR, BEST1, BMP4, BMP6, BOC, C11orf96, C1QTNF2, C1QTNF5, C1QTNF6, C1QTNF8, C1orf198, C3, CA3, CA5B, CADM3, CALD1, CALHM2, CASR, CAVIN1, CAVIN2, CBY2, CCL23, CCN1, CCN2, CCN3, CCN5, CCNF, CCR10, CD200, CD34, CD36, CD8A, CD9, CD93, CDC42EP1, CDH5, CDK1, CEBPB, CENPP, CERCAM, CERS4, CFD, CFL2, CH25H, CHRM4, CLCN1, CLDN10, CLDN2, CLEC3B, CLMP, CNN1, CNTFR, CNTN4, CNTNAP1, COL13A1, COL16A1, COL18A1, COL1A1, COL1A2, COL3A1, COL4A1, COL4A2, COL4A6, COL5A1, COL5A2, COL6A1, COL6A2, COL6A3, COLEC10, COPG2, CREB3L3, CRIP1, CRISPLD2, CSF1, CSRP1, CST3, CTSK, CTTNBP2NL, CXCL12, CXCL14, CXXC4, CYBB, CYGB, DCN, DES, DIPK2B, DNAAF9, DNAJB6, DPT, DPYSL3, DRD4, DSE, DTL, DUSP26, DYSF, E2F1, EBF4, ECEL1, ECM2, ECRG4, ECSCR, EDNRA, EDNRB, EFEMP1, EFNB1, EFR3B, EGFL7, EGFLAM, EHD2, ELN, EMCN, EMID1, ENDOD1, ENG, EPHB2, ERLEC1, ETV5, F2RL3, FAM20A, FAM20C, FARP1, FAT4, FBLN1, FBLN2, FBLN5, FBN1, FBP1, FBXL8, FCGBP, FERMT2, FGFRL1, FHIP1A, FHL1, FHL2, FHL5, FIBIN, FMNL3, FMO4, FN1, FOXF1, FOXF2, FRMD6, FSHR, FSTL1, FZD6, G6PC1, GAB2, GALNT14, GAS6, GASK1B, GHR, GINM1, GJA1, GJA4, GJA5, GJB2, GJC1, GLP2R, GLUL, GNB1L, GPC1, GPR162, GPX3, GRAMD1C, GRIN3A, GSTO2, HEG1, HEY1, HEYL, HHIP, HK1, HLX, HOMER3, HOXB2, HOXB4, HOXB5, HPSE2, HSBP1L1, HSD11B1, HSPB1, HSPG2, HTR4, HTRA1, IGFBP7, IGLL1, IGSF1, ILDR2, IRS1, ISLR, ITGA11, ITGA7, ITGA8, ITIH5, JAM3, JCHAIN, KANK3, KANK4, KCNH6, KCNJ15, KCNJ8, KCNK17, KCNMB1, KCNRG, KCTD20, KIF2C, KIRREL1, KL, KLB, KLF15, LAMA1, LAMB1, LAMB3, LEAP2, LGALS1, LIG1, LINGO1, LMOD1, LOXL2, LOXL3, LPAR1, LPAR4, LRP4, LRRC15, LRRC3B, LRRN4, LTBP1, LUM, MAP6, MASP1, MASTL, MATN2, MCM4, ME3, MEF2D, MFAP5, MGP, MMP10, MMP11, MMP17, MMP2, MMP9, MRC2, MROH8, MSC, MSMB, MTHFD1L, MTSS2, MYBBP1A, MYBL2, MYH11, MYL4, MYL9, MYLK, MYOCD, NBL1, NCOR2, NDRG4, NDST4, NELL2, NHERF2, NID1, NID2, NKX2-3, NOS3, NOX1, NPNT, NRBP2, NRP2, NRXN1, NSMF, NTN3, NTN4, NUDT14, NUP153, NXPE3, OLFM4, PADI3, PAICS, PAMR1, PCDH12, PCDH18, PCDHGB4, PCP4L1, PCSK2, PDGFD, PDGFRB, PDLIM4, PEA15, PEAR1, PGM2L1, PGM5, PIK3IP1, PITX2, PKD2, PLA2G2E, PLA2R1, PLCD3, PLEKHG4, PLEKHS1, PLIN1, PLPP3, PLPPR3, PLTP, PLXND1, PODXL, POU2AF1, PPAT, PPBP, PPDPFL, PPIC, PPM1K, PPP2R2B, PRDM1, PRELP, PRNP, PROCR, PROS1, PRRG1, PRRG3, PRSS23, PTCH2, PTCHD3, PTGDS, PTGS1, PTPRS, PZP, QSOX2, RAB11FIP3, RAMP2, RARRES1, RASD2, RASGRP3, RCN1, RECQL4, REEP1, RERGL, RFLNA, RGS4, RGS5, RHBDF2, RHOV, RNASE1, RPUSD2, RUSC2, S100A16, SCARF2, SCD, SCN4B, SCUBE2, SCUBE3, SDC2, SDC3, SDK2, SEMA3F, SERPINB10, SERPIND1, SERPINH1, SERTM1, SFRP5, SGCB, SH3PXD2B, SHE, SHROOM4, SIPA1L2, SLC18B1, SLC22A13, SLC25A30, SLC25A6, SLC26A9, SLC75A1, SLC7A5, SMIM5, SMTN, SOD1, SPARC, SPIDR, STAB1, STEAP3, STK17A, STK38L, STMN2, STN1, SULT1A1, SYNPO, SYT8, TAC1, TACR1, TAGLN, TBX2, TC2N, TCF21, TEK, TEN1, TENT5C, TFPI2, TGFB3, TGFBI, THBS1, THY1, TIE1, TIMP2, TM4SF1, TM4SF4, TMEM100, TMEM204, TMEM252, TMEM26, TMEM268, TMPRSS7, TNC, TNFAIP2, TNFRSF1A, TNFSF10, TNS1, TP53I11, TRAM2, TRIL, TRIM13, TSC22D3, TTC28, TTL, TUBA4A, TXNDC5, UNC5B, UNC5C, USP2, UST, VWF, WFDC1, WIF1, WNT2B, WNT4, XCR1, ZC3H12A, ZNF423, ZNF503
